Gene lists read by software from the paper's tables and supplementary files (Rummagene). Names were converted to human gene symbols, whatever the organism studied; row order is not kept.

Genes (8): NFE2L1, OPA1, SIRT1, GAPDH, ATP5F1D, UCP1, TFAM, CD36
Column: v1.xml-Table_1-Gene_name

Paper: PMC13542166
